Paper: PMC12085791
Source: Rummagene, which extracts columns of genes from supplementary tables. Genes are given as human symbols even where the study used another organism, and not in the table's order.

Column: nihms-2077194.nxml-Table_5-Target
Genes (10): CD19, DLK1, DLL3, ERBB2, GPNMB, IL3RA, LRRC15, MET, NCAM1, ROR1
